Paper: PMC4812527 (part 2 of 2)
Gene lists read by software from the paper's tables and supplementary files (Rummagene). Names were converted to human gene symbols, whatever the organism studied; row order is not kept.

Column: MSB-12-861-s005.xlsx-intersect-Unnamed_24
Caption: comparison of the smoking and the non‐smoking individuals at time of birth (Fig 2, **Table EV3**)  Table EV3  Click here for additional data file
Genes (513): ABCA1 ABCC4 ACTBL2 ADAMTS10 ADAP1 ADGRL2 ADIPOR2 AGT AHCYL2 AKAP13 ALDH1A2 ALK AMBP ANKFN1 ANKH ANKRD36 ANTXR2 APOL3 ARAP2 ARHGAP42 ARHGAP8 ARHGEF28 ARNT2 ARRDC3 ARRDC4 ASAP1 ASCL4 ATF3 ATIC ATP2B4 ATP6V0D2 ATP6V1C1 BAIAP2 BAMBI BEND3 BIN1 BNIP2 BOLA3 BPIFA2 BUD13 C4orf33 C5orf15 C8orf48 CAAP1 CACNA2D3 CADM2 CARD16 CARD19 CARMIL1 CCDC175 CCKAR CCL20 CCL21 CD1D CD70 CDC16 CDCA4 CDH4 CDKN2B CELF4 CENPE CEP55 CERS3 CFAP20DC CFAP90 CFDP1 CHAC2 CHRNB3 CIAO2A CLDN10 CLDN24 CLEC7A CLRN3 CLVS1 CMPK1 CMTM8 CNBD1 CNTN5 COBL COG3 COL14A1 COL1A2 COL23A1 COL24A1 COL4A4 COL8A1 COLGALT2 COMMD10 CPA2 CPS1 CSGALNACT1 CSMD1 CST1 CST7 CTNNA2 CUL3 CXCL12 CYP2C8 CYSLTR2 DCAF4L2 DCLK2 DDIT4L DEPDC1 DFFB DGKH DHFR2 DIRAS3 DMAC1 DMP1 DMRT1 DNAH5 DNAJC15 DPP6 DPY19L3 DSPP DUS4L E2F7 EDN2 EFNA5 EHD4 ELP4 ENTREP2 EOMES EPB41L5 EPHA1 EPHX1 EXO1 FAHD2B FAM124B FAM135B FAM174B FAM229B FAM53A FAM53B FAT3 FBLN5 FBXL19 FEZ2 FFAR4 FGF12 FGF9 FGFR2 FHIT FLVCR1 FMO1 FOXG1 FOXJ3 FRAS1 FRMD4A FRMD4B FSCB FSIP2 FSTL5 GABRB3 GALNT13 GALNT14 GALNT15 GARIN6 GAS6 GBX2 GDAP1 GDF6 GGTA1 GLCCI1 GP6 GPBP1L1 GPC5 GPR12 GPR22 GRAMD1B GRHPR GRM3 GRXCR1 GTF2A2 GUCY2C GZMB H4C16 HBP1 HECTD1 HEY1 HIVEP3 HLA-B HLA-C HLA-DPA1 HLA-DQB1 HLA-DRA HMGB1 HMGCLL1 HMX1 HNF4G HNRNPCL1 HPCAL1 HS3ST3A1 HS3ST4 HSBP1 HSD17B6 HTRA3 HTT ICE1 IGFBP3 IGLL1 IL12A INAVA INSYN2B IQCJ IRGM IRX3 ISL1 ITLN2 KANK1 KCNA4 KCNA5 KCNH5 KCNIP4 KCNJ1 KCNJ13 KCNN2 KCNS3 KCTD12 KIAA0319 KIF26A KLF12 KLF4 KLF9 KMO KNSTRN KRT83 LANCL2 LARGE1 LCORL LHX6 LIG1 LINGO2 LIPG LMF2 LMNA LMO1 LMO2 LNX1 LONRF1 LPAR1 LRRC4C LRRCC1 LRRFIP1 LRRK2 LRRN1 LRTM2 LUZP2 MAD2L2 MAN2A1 MAP1LC3C MAP3K7CL MAPK10 MAPK9 MARCHF1 MATCAP2 MDGA1 METTL18 METTL21C METTL24 METTL4 MEX3B MFSD1 MGST2 MKLN1 MMP20 MN1 MOK MRGPRX2 MRLN MRPS25 MSX2 MT1HL1 MTHFD1L MTUS1 MYH15 MYO3B NAF1 NALCN NAV1 NAV3 NBAS NBEA NCALD NCOA2 NDST3 NEBL NECTIN1 NES NETO1 NEUROG2 NGEF NOCT NOS1 NOX4 NPY NPY2R NR3C1 NRIP1 NRN1 NRP2 NRXN1 NSUN6 NT5E NUBPL NUP153 OC90 OCA2 OR51F2 ORC4 OTOG OXNAD1 OXR1 PABPC1 PACRGL PALLD PAQR8 PARP15 PAX6 PBX1 PCDH15 PCDH18 PCDH7 PDCD6IP PDE10A PDE7B PDGFD PDGFRL PDZRN3 PDZRN4 PELI2 PFKP PIAS3 PID1 PIK3C2G PIRT PITX2 PJA2 PLA2G4A PLCB1 PLCB4 PLD5 PLIN2 PLPP7 PLXNA2 PNMA8A POFUT3 POLD3 POM121L12 POU6F2 PPFIA2 PRAMEF2 PRDM1 PRG4 PRKACB PRLH PRPF18 PSCA PTBP2 PTCD2 PTPN3 PTPRD RAB4A RABEP1 RALBP1 RASGRF2 RASSF8 RBFOX1 RBM46 RBP4 RBSN RCN1 RDH10 REEP3 RFC3 RGMA RHBDD3 RHCE RHPN2 RIC3 RIOK3 RMI2 RNF122 RNF133 RNF213 ROBO1 ROR1 RPH3A RREB1 RSPO4 RWDD4 SCARF2 SCFD2 SCN5A SEMA3D SFSWAP SFTA2 SFXN4 SH2D1B SH2D4B SHISA9 SIGLEC9 SIK3 SKOR1 SLAMF8 SLC14A1 SLC16A7 SLC20A2 SLC22A1 SLC22A23 SLC26A4 SLC32A1 SLC35D3 SLC35D4 SLC35G1 SLC38A4 SLC39A11 SLCO4C1 SLIT2 SLITRK1 SLITRK6 SMC5 SMIM30 SMOC2 SORL1 SOST SPACA7 SPATA13 SPATA24 SPATA4 SPCS3 SPHKAP SPOCK1 SPRY2 SQOR SRP9 SST STXBP6 SUDS3 SUGCT SULT1E1 SUSD4 SV2B SVEP1 SYNE1 TAFA1 TAFA2 TBC1D1 TC2N TCTN3 TENT5A THAP5 THSD1 THTPA TIPE3 TLL1 TLX3 TMEM170B TNFRSF19 TNFSF10 TNFSF9 TNP1 TOP1 TOX TPK1 TPPP TRIM24 TRIM26 TRIML1 TRPC4AP TSPAN5 TTC8 TTI2 UBASH3B UBE2E1 UBE2U UGT2B4 UNC5D USP17L10 USP25 UST UTP18 VCAM1 VPREB1 WDR88 WNK1 WNT7B WSCD1 WWOX XBP1 XCL2 XYLT1 YIPF7 ZBTB43 ZDHHC22 ZFP30 ZHX2 ZNF114 ZNF133 ZNF174 ZNF230 ZNF331 ZNF343 ZNF429 ZNF431 ZNF479 ZNF496 ZNF521 ZNF624 ZNF716 ZNF836 ZNF92 ZNF98

Column: MSB-12-861-s005.xlsx-intersect-Unnamed_25
Caption: comparison of the smoking and the non‐smoking individuals at time of birth (Fig 2, **Table EV3**)  Table EV3  Click here for additional data file
Genes (563): ABCA1 ABCC4 ACTBL2 ADAMTS10 ADAP1 ADGRL2 ADIPOR2 AGT AHCYL2 AKAP13 ALDH1A2 ALK ALX3 AMBP ANKFN1 ANKH ANKRD36 ANTXR2 APCDD1 APOL3 ARAP2 ARHGAP42 ARHGAP8 ARHGEF28 ARNT2 ARRDC3 ARRDC4 ASAP1 ASCL4 ATF3 ATIC ATP2B4 ATP6V0D2 ATP6V1C1 BAIAP2 BAMBI BEND3 BIN1 BNIP2 BOLA3 BPIFA2 BUD13 C11orf58 C14orf132 C4orf33 C5orf15 C8orf48 CAAP1 CACNA2D3 CADM2 CALU CARD16 CARD19 CARMIL1 CCDC175 CCKAR CCL20 CCL21 CD1D CD70 CDC16 CDCA4 CDH4 CDKN2B CDPF1 CELF4 CENPE CEP55 CERS3 CFAP20DC CFAP90 CFDP1 CHAC2 CHRNB3 CIAO2A CLDN10 CLDN24 CLEC7A CLNK CLRN3 CLVS1 CMC1 CMPK1 CMTM8 CNBD1 CNTN5 COBL COG3 COL14A1 COL1A2 COL23A1 COL24A1 COL4A4 COL8A1 COLGALT2 COMMD10 CPA2 CPPED1 CPS1 CSGALNACT1 CSMD1 CST1 CST7 CTNNA2 CUL3 CXCL12 CYP2C8 CYSLTR2 DCAF4L2 DCC DCDC1 DCLK2 DDIT4L DEPDC1 DFFB DGKH DHFR2 DIRAS3 DMAC1 DMP1 DMRT1 DNAH5 DNAJC15 DPP6 DPY19L3 DSPP DUS4L E2F7 EDN2 EFNA5 EHD4 ELP4 ENTREP2 EOMES EPB41L5 EPHA1 EPHX1 EXO1 EXT1 FAHD2B FAM124B FAM135B FAM174B FAM229B FAM53A FAM53B FAT3 FBLN5 FBXL19 FEZ2 FFAR4 FGF12 FGF9 FGFR2 FHIT FLVCR1 FMO1 FOXG1 FOXJ3 FPR1 FRAS1 FRMD4A FRMD4B FSCB FSIP2 FSTL5 GABRB3 GALNT13 GALNT14 GALNT15 GARIN6 GAS6 GBX2 GDAP1 GDF6 GGTA1 GINS2 GLCCI1 GP6 GPBP1L1 GPC5 GPR12 GPR135 GPR22 GPR78 GRAMD1B GRHPR GRM3 GRXCR1 GTF2A2 GUCY2C GZMB H4C16 HBP1 HECTD1 HEMK2 HEY1 HIVEP3 HLA-B HLA-C HLA-DPA1 HLA-DQB1 HLA-DRA HMGB1 HMGCLL1 HMX1 HNF4G HNRNPCL1 HPCAL1 HS3ST1 HS3ST3A1 HS3ST4 HSBP1 HSD17B6 HTR1A HTRA3 HTT ICE1 IGFBP3 IGLL1 IL12A IL21R INAVA INSYN2B IQCJ IRGM IRX3 ISL1 ITLN2 JKAMP KANK1 KCNA4 KCNA5 KCNE2 KCNH5 KCNIP4 KCNJ1 KCNJ13 KCNN2 KCNS3 KCTD12 KIAA0319 KIF26A KLF12 KLF4 KLF9 KMO KNSTRN KRT83 LANCL2 LARGE1 LCORL LHX6 LIG1 LINGO2 LIPG LMF2 LMNA LMO1 LMO2 LNX1 LONRF1 LPAR1 LRRC4C LRRCC1 LRRFIP1 LRRK2 LRRN1 LRTM2 LUZP2 LY86 MAD2L2 MAN2A1 MAP1LC3C MAP3K7CL MAPK10 MAPK9 MARCHF1 MATCAP2 MDGA1 METTL18 METTL21C METTL24 METTL4 MEX3B MFSD1 MGST2 MKLN1 MMP20 MN1 MOK MON1B MRGPRX2 MRLN MRPS25 MSX2 MT1HL1 MTHFD1L MTUS1 MTUS2 MYH15 MYO3B NABP1 NAF1 NALCN NAV1 NAV3 NBAS NBEA NBPF12 NBPF20 NCALD NCOA2 NDST3 NEBL NECTIN1 NES NETO1 NEUROG2 NGEF NKAIN3 NOCT NOS1 NOX4 NPBWR1 NPIPA8 NPY NPY2R NR3C1 NRIP1 NRN1 NRP2 NRXN1 NRXN3 NSUN6 NT5E NUBPL NUP153 OC90 OCA2 ONECUT1 OR51F2 ORC4 OTOG OXNAD1 OXR1 PABPC1 PACRGL PALLD PAQR8 PARP15 PAX6 PBX1 PCDH15 PCDH18 PCDH7 PDCD6IP PDE10A PDE7B PDGFC PDGFD PDGFRL PDZRN3 PDZRN4 PELI2 PFKP PIAS3 PID1 PIK3C2G PIRT PITX2 PJA2 PLA2G4A PLCB1 PLCB4 PLD5 PLIN2 PLPP7 PLXNA2 PNMA8A POFUT3 POLD3 POM121L12 POU6F2 PPFIA2 PRAMEF2 PRDM1 PRG4 PRKACB PRLH PRPF18 PSCA PTBP2 PTCD2 PTPN3 PTPRD RAB4A RABEP1 RALBP1 RASGRF2 RASSF8 RBFOX1 RBM46 RBP4 RBSN RCN1 RCVRN RDH10 REEP3 RFC3 RGMA RHBDD3 RHCE RHPN2 RIC3 RIOK3 RMI2 RNF115 RNF122 RNF133 RNF213 ROBO1 ROR1 RPA3 RPH3A RREB1 RSPO4 RWDD4 SALL3 SCARF2 SCFD2 SCN5A SEMA3D SFSWAP SFTA2 SFXN4 SH2D1B SH2D4B SHH SHISA9 SIGLEC9 SIK3 SKOR1 SLAMF8 SLC14A1 SLC16A7 SLC20A2 SLC22A1 SLC22A23 SLC26A4 SLC32A1 SLC35D3 SLC35D4 SLC35G1 SLC38A4 SLC39A11 SLCO4C1 SLIT2 SLITRK1 SLITRK6 SMC5 SMIM30 SMOC2 SORL1 SOST SPACA7 SPATA13 SPATA24 SPATA31C2 SPATA4 SPCS3 SPHKAP SPOCK1 SPRY2 SQOR SRP9 SSPN SST STXBP6 SUDS3 SUGCT SULT1E1 SUSD4 SV2B SVEP1 SYNE1 TACR3 TAFA1 TAFA2 TBC1D1 TC2N TCTN3 TENT5A THAP5 THEM4 THSD1 THTPA THY1 TIPE3 TLL1 TLX3 TMEM170B TMEM72 TNFRSF19 TNFSF10 TNFSF9 TNP1 TOP1 TOX TPK1 TPPP TRIM24 TRIM26 TRIML1 TRPC4AP TSLIG3B TSPAN5 TTC8 TTI2 TTLL7 UBASH3B UBE2E1 UBE2U UGT2B4 UNC5D UQCRHL USP17L10 USP25 UST UTP18 VCAM1 VPREB1 WDR88 WNK1 WNT7B WSCD1 WWOX XBP1 XCL2 XKR4 XYLT1 YIPF7 ZBTB43 ZDHHC22 ZFP30 ZHX2 ZNF114 ZNF117 ZNF133 ZNF174 ZNF230 ZNF331 ZNF343 ZNF429 ZNF431 ZNF479 ZNF496 ZNF521 ZNF624 ZNF716 ZNF836 ZNF92 ZNF98

Column: MSB-12-861-s005.xlsx-intersect-Unnamed_31
Caption: comparison of the smoking and the non‐smoking individuals at time of birth (Fig 2, **Table EV3**)  Table EV3  Click here for additional data file
Genes (277): ABCC4 ADAMTS10 ADCY2 ADIPOR2 AGAP1 AHCYL2 AKAP13 ALDH1A2 ALK ALX3 ANKFN1 ANKRD36 ANKS1B ANTXR2 AP3B1 APOL3 ARAP2 ARHGAP26 ARHGAP42 ARHGEF28 ARID1B ARNT2 ASB5 ASTN1 ATF3 ATP2B4 ATP6V0D2 ATP6V1C1 BAIAP2 BCAP29 BEND3 BIN1 BOLA3 C14orf132 CACNA2D3 CACNB2 CADM2 CADPS2 CARD16 CCDC171 CCDC175 CDCA4 CDH13 CDH4 CELF4 CERS3 CFDP1 CIAO2A CLEC7A CMPK1 CNTN5 COG3 COG5 COL23A1 COL24A1 COL4A4 COLGALT2 COMMD10 CPA2 CPPED1 CPS1 CRIM1 CSGALNACT1 CSMD1 CUL3 CWF19L1 DCC DCDC1 DCDC2 DCLK2 DEPTOR DFFB DGKH DNAJC18 DNER DOCK8 DPP6 DPY19L3 DYNC1I1 E2F7 EEF1AKMT2 EGFLAM ELP4 EMID1 EPB41L5 EPHX1 ERC1 ERV3-1 F13A1 FBLN5 FBXL17 FFAR4 FGF12 FHIT FLI1 FLVCR1 FN1 FOXJ3 FRAS1 FRMD4A FRMD4B GABRB3 GALNT14 GALNT15 GAS6 GFPT2 GIGYF2 GP6 GPBP1L1 GPC5 GRM8 HECW1 HIVEP3 HLA-DPA1 HMGCLL1 HPCAL1 HS3ST4 HTT IARS1 IGLL1 IL21R INAVA JKAMP KIAA0319 KIF13A KIRREL3 KLF12 KLHL1 KMO KNSTRN LHX6 LIG1 LINGO2 LMO2 LNX1 LRRC4C LRRFIP1 LUZP2 MAD2L2 MAGI1 MAML3 MAN2A1 MAP3K7CL MAPK10 MARCHF1 MBD5 MDGA1 METTL24 MKLN1 MLPH MOK MSH3 MTHFD1L MTUS1 MYH15 MYO3B NAALADL2 NALCN NAV3 NBAS NCALD NEBL NECTIN1 NGEF NKAIN3 NOS1 NRXN3 NSUN6 NUBPL OC90 OCA2 OTOG PACRGL PALLD PARD3B PARP15 PCDH15 PDE10A PDE2A PDGFRL PDZRN4 PEX7 PIK3C2G PLA2G4A PLA2G4E PLCB1 PNMA8A POFUT3 POLD3 POU6F2 PPARA PRAMEF2 PRKACB PSCA PTBP2 PTPRD RABEP1 RANBP17 RASGRF2 RASSF8 RBFOX1 RBPMS RBSN REEP3 RFTN1 RGS6 RHCE RHPN2 RIOK3 RNF213 ROBO1 ROR1 RPH3A RPH3AL RTN1 RWDD4 SAMD12 SCARA5 SCFD2 SCN5A SEC14L1 SH2D4B SHISA9 SIGLEC9 SIK3 SLAMF8 SLC10A7 SLC22A1 SLC24A3 SLC35D4 SLC39A11 SLC44A2 SMC5 SNAP25 SNX29 SOX5 SPACA7 SPATA13 SPHKAP SRP9 STXBP5 SUGCT SUSD3 SUSD4 SV2B SYNE1 TAFA1 TCTN3 TENM4 THSD1 THTPA TNFSF10 TOX TPP2 TRIM26 TRPC4AP TSPAN5 TUBE1 UBASH3B UBE2E1 UMAD1 VARS2 WDR88 WNK1 WNT7B WWOX YIPF7 ZFAT ZFP30 ZNF174 ZNF230 ZNF331 ZNF343 ZNF496 ZNF521 ZNF618 ZNF624

Column: MSB-12-861-s005.xlsx-intersect-Unnamed_33
Caption: comparison of the smoking and the non‐smoking individuals at time of birth (Fig 2, **Table EV3**)  Table EV3  Click here for additional data file
Genes (518): ABCC4 ACTBL2 ADAMTS10 ADAMTS17 ADAP1 ADGRL2 ADIPOR2 AGT AKAP13 ALDH1A2 ALK ALX3 AMBP ANKFN1 ANKH ANKRD28 ANKRD36 ANTXR2 APCDD1 ARAP2 ARGLU1 ARHGAP42 ARL5B ARNT2 ARRDC3 ARRDC4 ASAP1 ASCL4 ATF3 ATIC ATP5PO ATP6V0D2 ATP6V1C1 BACH1 BAMBI BEND7 BIN1 BNIP2 BPIFA2 BUD13 C11orf58 C14orf132 C14orf180 C4orf33 C5orf15 C8orf48 CAAP1 CABLES1 CACNA2D3 CADM2 CARD8 CARMIL1 CASP1 CCDC175 CCKAR CCL21 CD1D CD70 CDH4 CDKN2B CELF4 CENPE CEP55 CERS3 CFAP20DC CFAP90 CFDP1 CHAC2 CHRNB3 CLDN10 CLDN24 CLEC7A CLMB CLNK CLRN3 CLVS1 CMC1 CNBD1 CNTN5 COBL COG3 COL14A1 COL1A2 COL24A1 COL4A4 COL8A1 COLGALT2 COMMD10 CPPED1 CPS1 CSGALNACT1 CSMD1 CST1 CST7 CTNNA2 CUL3 CXCL12 CYP2C8 DCAF10 DCAF4L2 DCC DCDC1 DCLK2 DDIT4L DEPDC1 DGKH DHFR2 DIRAS3 DMAC1 DMRT1 DNAH5 DNAJC15 DPP6 DPY19L3 DUSP26 E2F7 EDN2 EFNA5 EHD4 ELP4 ENTREP2 EOMES EPB41L5 EPHX1 EXO1 EXT1 FAHD2B FAM124B FAM135B FAM174B FAM229B FAM53A FAM53B FAT3 FBLN5 FEZ2 FFAR4 FGF12 FGF9 FGFR2 FHIT FLI1 FLVCR1 FMO1 FMO4 FOXG1 FOXJ3 FPR1 FRAS1 FRMD4A FRMD4B FSCB FSIP2 FSTL5 GABRB3 GALNT13 GALNT14 GALNT15 GARIN6 GAS6 GBX2 GDAP1 GDF6 GGTA1 GLCCI1 GP6 GPC5 GPR12 GPR135 GPR22 GPR78 GRAMD1B GRM3 GRXCR1 GTF2F2 GZMB H4C16 HAUS6 HBP1 HEATR5A HECTD1 HEMK2 HEY1 HIVEP1 HIVEP3 HLA-B HLA-DPA1 HLA-DPB1 HLA-DQB1 HLA-DRA HMGB1 HMGCLL1 HMX1 HNF4G HNRNPCL1 HPCAL1 HS3ST1 HS3ST3A1 HS3ST4 HSBP1 HSD17B6 HTR1A HTRA3 HTT ICE1 IGF1R IGFBP3 IL12A IL4R INAVA INSYN2B IQCJ IRGM IRX3 ISL1 KANK1 KCNA4 KCNA5 KCNH5 KCNIP4 KCNJ13 KCNN2 KCNS3 KCTD12 KIAA0319 KLF12 KLF4 KLF9 KLHL8 KRT81 LANCL2 LARGE1 LCORL LGALS8 LIG1 LINGO2 LIPG LMNA LMO1 LMO2 LNX1 LPAR1 LRRC4C LRRCC1 LRRFIP1 LRRK2 LRRN1 LRTM2 LUZP2 LY86 MAN2A1 MAP1LC3C MAPK10 MARCHF1 MDGA1 METTL24 METTL4 MEX3B MFSD1 MGST2 MIOS MKLN1 MMP17 MMP20 MN1 MOK MON1B MPPED2 MRGPRX2 MRLN MSX2 MTHFD1L MTUS2 MYH15 MYO3B NABP1 NAF1 NALCN NAV3 NBAS NBEA NBPF12 NBPF20 NCALD NCOA2 NDST3 NEBL NECTIN1 NETO1 NEUROG2 NGEF NKAIN3 NOCT NOS1 NOX4 NPBWR1 NPIPA8 NPR3 NPY NPY2R NR3C1 NRIP1 NRN1 NRP2 NRXN1 NRXN3 NSUN6 NT5E NUBPL NUP153 OC90 OCA2 ONECUT1 OR51F2 ORC4 OSBPL10 OXR1 PACRGL PALLD PAQR8 PARP15 PAX6 PBX1 PCDH15 PCDH18 PCDH7 PDCD6IP PDE10A PDE7B PDGFC PDGFD PDGFRL PDZRN3 PDZRN4 PELI2 PFKP PID1 PIK3C2G PIRT PITX2 PJA2 PLA2G4A PLCB1 PLCB4 PLD5 PLPP7 PLXNA2 POFUT3 POLD3 POM121L12 POU6F2 PPFIA2 PRAMEF2 PRDM1 PRG4 PRKACB PRLH PRPF18 PTBP2 PTCD2 PTPN3 PTPRD RAB4A RABEP1 RALBP1 RALGPS1 RASGRF2 RASSF8 RBFOX1 RBM46 RBP4 RBSN RCN1 RCVRN RFC3 RFTN1 RGMA RHBDD3 RHCE RIC3 RIOK3 RMI2 RNF115 RNF133 ROBO1 ROR1 RPH3A RREB1 RSPO4 RWDD4 SALL3 SCFD2 SCN5A SEMA3D SERGEF SFTA2 SGCG SH2D4B SHH SHISA9 SIGLEC9 SIK3 SKOR1 SLAMF8 SLC14A1 SLC16A7 SLC20A2 SLC22A1 SLC22A23 SLC32A1 SLC35D3 SLC35D4 SLC35G1 SLC38A4 SLC39A11 SLCO4C1 SLIT2 SLITRK1 SLITRK6 SMC5 SMIM30 SMOC2 SOCS1 SORL1 SOST SOX4 SPACA7 SPATA13 SPATA4 SPCS3 SPHKAP SPIN1 SPOCK1 SPRY2 SQOR SRP9 SSPN SSR1 SST STXBP6 SUDS3 SUGCT SUSD3 SUSD4 SV2B SVEP1 SYNE1 TACR1 TACR3 TAFA1 TAFA2 TBC1D1 TC2N TCTN3 TENT5A THEM4 THY1 TIPE3 TLL1 TLX3 TM4SF20 TMEM170B TMEM72 TNFSF10 TNFSF9 TNP1 TOP1 TOX TPK1 TPPP TRIM24 TRIM26 TRIM29 TRPC4AP TSLIG3B TSPAN5 TTC8 TTLL7 TXN2 TXNIP UBASH3B UBE2U UGT2A1 UGT2B11 UGT2B4 UHMK1 UNC5D UQCRHL USP25 UST UTP18 VCAM1 VPREB1 WDR88 WNK1 WNT7B WSCD1 WWOX WWP1 XCL2 XKR4 XYLT1 YIPF7 ZFHX2 ZFP30 ZFP42 ZHX2 ZNF133 ZNF230 ZNF331 ZNF343 ZNF429 ZNF431 ZNF479 ZNF521 ZNF624 ZNF716 ZNF98
